Paper: PMC6813992 (part 1 of 2)
Source: Rummagene, which extracts columns of genes from supplementary tables. Genes are given as human symbols even where the study used another organism, and not in the table's order.

Column: 12920_2019_602_MOESM3_ESM.xls-Sheet0-Symbol; 12920_2019_602_MOESM3_ESM.xls-Sheet0-Gene_Symbol_-_human_HUGO_HGNC_Entrez_Gene
Caption: These 599 DMR regions overlapped with **3**  Additional file 3: Table S3. Summary of CHH-based DMGs
Genes (61): TDRD5 KCNJ12 PGS1 PDE4D IQCE PLEKHM3 KASH5 MIDEAS MCEE MSRB1 IL27 CPNE6 ROR2 SPATS2L BAIAP2L1 SLC30A1 NAV2 PITPNC1 BRI3BP SPG7 GCM1 CFAP299 SSR1 CNNM2 CD226 GRID2 BRI3 TMEM92 FAM20C PCSK6 RALGPS2 ITPK1 PRKCA FDFT1 NPHP4 CMIP FPR3 PLEKHF1 ZFYVE28 ADAMTS2 CCDC85C JDP2 RIN2 SV2C NDUFA10 ATXN3L KRT38 RIMBP2 DDR2 CTDP1 GAS7 AGT RPS19 DNAJB13 RASA3 SLC6A12 RMI2 MYO18B IL13 PTPRN2 TNFRSF11A

Column: 12920_2019_602_MOESM14_ESM.xls-Sheet0-Symbol
Caption: Tables S11, Additional file 12: Tables S12, Additional file 13: Tables S13, Additional file **14**  Additional file 14: Table S14. Summary of CHH-based DMGs between limited SSc and controls
Genes (266): NPTX1 ETV4 IRAG1 TCF4 MICAL2 PRKAR1B HSBP1L1 CUX1 ZNF862 SYTL3 CCN4 SSR1 FAM163A ANO1 KIF1B SGSH SPG7 XYLT2 RPS19 COL13A1 RNF220 PHEX PRKCA PTK2B BAIAP2L1 RAB7A MUC2 ZMIZ1 ABHD8 TDRD5 ECH1 GREB1 ARSG SPATA13 MAT2A EVC2 LMX1B NCOR2 MED15 SORBS1 FAM131A SERPINA1 BRI3 ARSB MIDEAS DNAH12 POU5F1 GRIN2A SMAD6 COLQ CREM PITPNC1 SIPA1L1 RIMBP2 ST6GAL1 COL23A1 QSOX1 PLOD2 ARHGEF18 KIF26B KASH5 VAV2 SLCO4A1 KLHL5 JDP2 HERPUD1 EIF4G3 GRAMD4 NDST2 RERE CD247 ADGRA3 MRPL23 TCERG1L ST3GAL3 KCNG2 GAS7 MAN1B1 NCOA5 TRIO GRM6 BIVM-ERCC5 VTI1A GNG4 CMIP MED21 TNK2 GNG7 MYO18B CEP112 LGR6 DYNC2I1 FRMD4B DNM2 GFI1 DHRS12 EEFSEC MREG NEDD9 ADAM30 ARHGAP31 COL6A1 AJAP1 SLC6A12 WDFY4 NOTCH1 ADARB2 RORA YBX2 TSNARE1 PXK CR1 SLC45A4 MCEE CARD14 SLC39A13 NPHP4 MASP1 MLXIP PON1 CFAP77 SPATS2L RPH3AL PPCDC STXBP2 IFNGR2 RMI2 SH3YL1 MUC4 LY86 CHST11 GSTP1 ZNF320 CCDC154 BCR SYNE2 SHANK2 PDE6B CRPPA SLC25A37 FDFT1 KDM2B TAPT1 VWF PGS1 AGT ADGRB1 AKR1C3 PLEKHF1 KCNK3 PTPRN2 CCDC85C ALDH4A1 SLC31A2 LRRC8B HDAC4 PTPRJ TALDO1 ANKMY1 ERRFI1 RIPOR2 CLIC5 EZR MSI2 PPP1CB PRELID3A RASA3 PCSK6 BRI3BP CRB2 PPP2R2A MYO10 FOXN3 ADGRD1 GCM1 TMEM44 AUTS2 CEP120 TEX13C MAP3K4 WWOX FLG SLCO5A1 C7orf57 GPR17 KCNG1 CCBE1 OBSCN HCN2 ATXN3L MAP3K5 SH3PXD2B PPIP5K2 TAF1D RAB11FIP3 EFNA5 PGAP6 GZMM MLC1 KYNU GASK1A ENTREP2 PRCD NAA60 GMEB2 SNX29 CCDC97 CPNE4 PRKN TRAPPC9 RRP8 BRAT1 CUBN ANAPC2 SLC30A1 METRNL BSND ZFYVE28 MCF2L FTCDNL1 MYOM2 PFKP NYNRIN KCNJ15 PITRM1 SNAPC4 SMYD3 SRP68 BTBD2 TMEM51 NME7 PCBP3 MYL10 SPECC1 LHPP APBA2 CUL2 LRP5 LPCAT1 ZNF429 CERS6 TNIP1 CRYBB2 UHRF1 AGAP1 TTK PTPRS ATP4B CD226 GALNT15 DOCK11 RALGPS2 ANAPC16 NDUFA10 ZNF839 CCDC3 IRX6 MAML2 GOLGA3 IQCE SH3GL2 CCND3 LGMN PDE2A DAP GALNT9

Column: 12920_2019_602_MOESM14_ESM.xls-Sheet0-Gene_Symbol_-_human_HUGO_HGNC_Entrez_Gene
Caption: Tables S11, Additional file 12: Tables S12, Additional file 13: Tables S13, Additional file **14**  Additional file 14: Table S14. Summary of CHH-based DMGs between limited SSc and controls
Genes (267): VAV2 GALNT15 STXBP2 SERPINA1 AGT XYLT2 CUBN TSNARE1 YBX2 GALNT9 CCDC97 CPNE4 LGMN CLIC5 CD247 VWF SGSH AJAP1 GCM1 ABHD8 ARSG ANAPC2 TCERG1L CRPPA POU5F1 MIDEAS CR1 MAML2 FOXN3 FTCDNL1 SLC31A2 KCNJ15 PRELID3A PTPRN2 RPH3AL WWOX GRM6 CUX1 DNM2 PPIP5K2 TRIO SLC25A37 TNIP1 KASH5 KCNK3 EFNA5 SYNE2 SLC39A13 GNG7 SLC6A12 KDM2B TALDO1 PTPRS FAM131A PLOD2 ADAM30 DNAH12 CCDC85C NAA60 MAP3K5 ATP4B MREG BIVM-ERCC5 GPR17 RNF220 COL6A1 METRNL ANKMY1 KLHL5 IFNGR2 AGAP1 LRP5 NDST2 PITPNC1 TCF4 CCND3 RAB7A PITRM1 MCF2L LPCAT1 ECH1 IRX6 VTI1A ADARB2 ZNF320 NPHP4 ST6GAL1 CARD14 SPG7 SMAD6 SPECC1 SSR1 RRP8 ARHGEF18 GREB1 IRAG1 CUL2 RASA3 ZNF429 NOTCH1 FLG PPP2R2A MASP1 BAIAP2L1 RERE GRAMD4 MED15 EZR PLEKHF1 DOCK11 SLCO5A1 CMIP PFKP APBA2 QSOX1 PHEX HCN2 AKR1C3 TMEM51 CD226 GNG4 SPATA13 PGS1 ZNF862 FAM163A DYNC2I1 ANO1 MAT2A NCOR2 MAN1B1 SNAPC4 ENTREP2 MYOM2 SH3PXD2B PCBP3 HERPUD1 FRMD4B MLC1 GSTP1 DAP MYO10 LRRC8B MLXIP EEFSEC ADGRB1 ETV4 MSI2 CEP120 COL23A1 LGR6 KIF1B KCNG1 PON1 RIMBP2 BCR IQCE GRIN2A PGA3 RORA ARHGAP31 CFAP77 SNX29 SPATS2L MYL10 TDRD5 NCOA5 BRI3BP SLCO4A1 SMYD3 SH3GL2 PXK GZMM NYNRIN PGAP6 ATXN3L PRCD TTK PDE6B MYO18B ST3GAL3 ADGRD1 C7orf57 COL13A1 KCNG2 RAB11FIP3 BTBD2 SORBS1 EIF4G3 PCSK6 PPCDC ZMIZ1 CERS6 PTPRJ CCDC154 EVC2 TMEM44 RIPOR2 KIF26B CCN4 LY86 TAF1D GAS7 MUC4 NPTX1 TAPT1 ZFYVE28 RALGPS2 LMX1B KYNU TNK2 CRYBB2 PRKCA NME7 DHRS12 AUTS2 CRB2 SLC45A4 JDP2 COLQ HDAC4 SHANK2 SLC30A1 LHPP BRAT1 MUC2 TRAPPC9 CREM GFI1 PRKN SRP68 ALDH4A1 ERRFI1 PPP1CB HSBP1L1 GOLGA3 SH3YL1 OBSCN NEDD9 PTK2B GMEB2 TEX13C MAP3K4 UHRF1 RMI2 MED21 CCDC3 RPS19 CCBE1 MCEE ZNF839 PRKAR1B CHST11 PDE2A BRI3 MICAL2 SIPA1L1 ANAPC16 MRPL23 CEP112 BSND FDFT1 ADGRA3 SYTL3 GASK1A ARSB WDFY4 NDUFA10

Column: 12920_2019_Article_602.nxml--Gene
Caption: methylation on the X chromosome since this comparison involved only female participants. We identified 1**2**  DMG on X chromosomeFTSJ1MIR4770PQBP1FIRREPCDH19MECP2MIR363H2BFWTTIMM8AHTR2CTENM1DCAF12L2
Genes (9): FTSJ1 TIMM8A MECP2 DCAF12L2 HTR2C PQBP1 H2BW1 TENM1 PCDH19

Column: 12920_2019_602_MOESM2_ESM.xls-Sheet0-Symbol
Caption: Likewise, we also identified 79 CHG-based DMRs annotated to 39 genes (19 hypermethylated and **2**)  Additional file 2: Table S2. Summary of CHG-based DMGs
Genes (32): TRAPPC12 ADHFE1 TRMT9B SIPA1L3 MINK1 MAP2K6 EPHA4 SNX29 TPPP ADCY3 PEPD DYSF RASA3 FDFT1 POMC PHYHIP NCK1 TAF8 EBF3 CHIA KLK13 TJP2 SLC6A19 FCER2 IQGAP2 BRI3BP DIP2C ACTN1 CD83 SMARCA2 CCR3 PARD3B

Column: 12920_2019_602_MOESM2_ESM.xls-Sheet0-Gene_Symbol_-_human_HUGO_HGNC_Entrez_Gene
Caption: Likewise, we also identified 79 CHG-based DMRs annotated to 39 genes (19 hypermethylated and **2**)  Additional file 2: Table S2. Summary of CHG-based DMGs
Genes (33): FCER2 SNX29 IQGAP2 KLK13 TRAPPC12 SLC6A19 FDFT1 CHIA TRMT9B PEPD ACTN1 NCK1 TJP2 CCR3 TAF8 MINK1 RASA3 DYSF CENPS ADCY3 TPPP ADHFE1 EBF3 BRI3BP MAP2K6 POMC SIPA1L3 CD83 PARD3B SMARCA2 EPHA4 PHYHIP DIP2C

Column: 12920_2019_602_MOESM15_ESM.xls-Sheet0-Symbol
Caption: S12, Additional file 13: Tables S13, Additional file 14: Tables S14 and Additional file **15**  Additional file 15: Table S15. Summary of CHH-based DMGs between diffuse SSc and limited SSc
Genes (94): CLASRP ZNF559 ZFP41 ZFR2 FOXO1 SLC18A1 RBFOX3 COL23A1 TZMP1 PCBP3 NUP93 TMPRSS13 ARHGEF10 DKK2 CHLSN KCNMB1 CLCNKA LMF1 PCCA KLHL5 NUDT16L1 DOCK8 DPYSL4 YPEL2 IQSEC1 FMO2 CD300C NPHP4 TMOD2 ADGRV1 KCNJ15 VIT NOTCH1 TEX264 OR8U8 GPC6 PTPRN2 FAH ATP4B GFOD1 EML1 CEP112 WWOX RRM2 NDE1 RGS6 BCR PRDM16 CREM VPS37C CIT DSCAML1 TPO VAV2 EFNA5 MGRN1 EYA2 CD180 PPIP5K2 TTC13 STPG4 SAMD3 KCNK3 ACVR2A SLC9D1 TNS4 SRMS SRGAP3 LRP5 LEUTX SHC2 AJAP1 CAPN9 AGAP1 LDLRAD4 GRM6 SULF2 PRKN SCD5 TMEM266 ADAP1 MYLK4 STRN4 RHOG CFAP74 HPCAL1 ARHGEF19 ARRDC2 LRRC72 IL12B BRAT1 FGD4 RIMBP2 ZNRF4

Column: 12920_2019_602_MOESM15_ESM.xls-Sheet0-Gene_Symbol_-_human_HUGO_HGNC_Entrez_Gene
Caption: S12, Additional file 13: Tables S13, Additional file 14: Tables S14 and Additional file **15**  Additional file 15: Table S15. Summary of CHH-based DMGs between diffuse SSc and limited SSc
Genes (95): EML1 MYLK4 FAH CD300C CHLSN FGD4 NUDT16L1 RBFOX3 PRKN NPHP4 PCBP3 FMO2 GPC6 TMOD2 OR8U8 CLASRP RRM2 PRDM16 ARHGEF19 KCNMB1 TPO NUP93 SAMD3 ADAP1 SRGAP3 CD180 NDE1 CFAP74 MGRN1 LRRC72 ADGRV1 PTPRN2 TMPRSS13 DPYSL4 NOTCH1 ZFR2 CREM RGS6 TMEM266 SLC9D1 CLCNKA VIT BCR ACVR2A ZFP41 VAV2 CAPN9 COL23A1 FOXO1 RIMBP2 RHOG EFNA5 SRMS IQSEC1 GRM6 TEX264 ARRDC2 PPIP5K2 KCNJ15 PCCA ATP4B LRP5 CIT LMF1 LDLRAD4 KCNK3 KIR2DS4 WWOX ARHGEF10 ZNF559 EYA2 YPEL2 KLHL5 GFOD1 SLC18A1 AJAP1 CEP112 ZNRF4 SHC2 TZMP1 DKK2 AGAP1 LEUTX SULF2 VPS37C TTC13 DSCAML1 BRAT1 STPG4 IL12B DOCK8 HPCAL1 STRN4 TNS4 SCD5

Column: 12920_2019_602_MOESM8_ESM.xls-Sheet0-Symbol
Caption: SSc cases vs. limited SSc cases (Additional file 7: Tables Tables S7, Additional file **8**)  Additional file 8: Table S8. Summary of CpG-based DMGs between limited SSc and controls
Genes (1517): ITGB4 CDYL NOD1 CPPED1 RAB5B WDR45 NSD1 ZCCHC8 HSD17B3 ESM1 SSUH2 LRRC20 CXCL12 DYSF RGS14 ETV7 LASP1NB SDK1 SEL1L3 APOO LRRC43 CTSB RPS6KL1 GNG8 PLEKHG4B FASTK EEF2K XKR4 TBC1D22A RHCG KLHL38 VPS53 SVOPL LTBP3 ATP8A2 SF3B1 CASP12 KCNG2 SH2D1A CSNK1G2 BRSK2 SNAI3 COL4A1 TOGARAM2 ZNF577 C17orf107 FBN3 TMEM204 PACSIN1 DDX49 UBALD2 ICAM2 CTIF JAK1 BPIFA3 RASGEF1C WFS1 TOM1 CACNA1H TIMM8A PXDN UBE2F NAV1 CST1 CDC25B NRTN RNASE3 FARS2 NCOR2 TOX2 PGGHG PM20D1 CSNK1A1 IQSEC1 TRAPPC12 RGS10 RGS22 GABRB2 RUFY4 KLHL8 USP40 IZUMO2 GAB3 SORBS2 APBB2 CUL2 TBC1D14 EOMES ARL16 SGK1 HES2 PRKAG3 WNT10A ST6GAL2 PROKR2 IBA57 ARID1B RBFOX3 CAPN11 SLC25A26 ARHGAP22 NKAIN1 SLC9A7 ERGIC1 SMAD3 CBFA2T3 EPS15L1 BDNF STAC2 KANK3 PFKP WDR7 BIVM-ERCC5 CD1E NPTX2 WNK3 STK24 PELI2 MGST2 RPH3AL SELENOH PHACTR3 MAEL RAD52 GOLM1 S100A5 NDUFA13 IQSEC3 CPVL MDFI PLXND1 REG4 KCNJ9 PPARGC1A RCVRN ZBED2 ZNF660 SLC35F3 MLLT1 PLB1 PTCHD1 ZEB2 GLG1 MIB1 CD96 CCDC181 MRI1 PPFIBP1 RALGDS TPCN2 CD101 FRMD4B CCL20 PTH1R HECA ANTXR2 NOL4L ZFP37 GFRA1 HS6ST2 LHFPL2 NTSR1 SPANXN1 LDLRAD2 DCTD UXS1 CHST11 SLC12A3 CRTAC1 GPR55 SNTG1 ZNF236 CPED1 MYO1F BLVRA BICD1 TTC7B DENND3 TAMALIN COLEC11 SH3RF3 KIAA2012 RAI14 LRRC14 NAPSA SS18L2 AJM1 TMEM163 PPP1R16B PBX3 MLPH HACL2 EML1 MYOM3 USF3 LPIN2 SSTR4 PDE9A ETS2 LRP5 SPACA1 DROSHA JPH3 PRDM15 URAD ANKFN1 SCNN1D MBOAT1 WWOX TNNT1 KCNK3 HERPUD2 ETV6 GRM6 WDR36 FAM163A GNAI1 THBS2 ROBO2 SLC66A2 PTPRJ MRPL57 GALNT8 UNC5C DNAH6 HDC ACSF3 ELK3 NEK10 INPP5B GMEB2 PRDM8 BATF MAGI1 CATSPER4 SLC38A1 DAPK3 NHEJ1 ROPN1B MYCBPAP MAML3 MEDAG SH3BP4 FAM174B SLC4A4 CACTIN C2CD4C NHSL1 LMTK2 MOV10L1 CABLES2 STK32C RASGRF2 FSD2 ALG13 SEMA5A THEM4 HDAC9 STAG2 GET1 SNTG2 ZIC3 AFF2 BCAS3 ZC4H2 SLC22A23 BOK AGO2 TSPAN8 LSM6 LRCOL1 LCT MMP25 COLQ MYO9B THEMIS PRDM16 CHLSN ADCY7 GRIP1 AHCTF1 CCIN ESR1 OCA2 SDK2 PAQR4 SFMBT2 OTOR KLF13 MATN4 RAC3 TSPAN4 MUC5B MSX1 LINGO3 UMODL1 PCBP3 WFDC1 SFXN1 ASS1 MSI2 GALNS EIF3F ADGRL2 IRF2 JRK MAST1 CUBN KIT LRRC71 ELMO1 NOS2 STT3A PRKAG2 TBCD ARHGEF2 UNC5B PTPN21 GTF2I IL1R1 CENPP CRISPLD2 PSMD5 MAP3K21 GNA12 PARP11 ZMAT1 TLR1 HOXB3 USP6 ANKRD33 TCFL5 COLEC12 KCNA6 CHIC2 LPCAT2 FOXK2 PIP5K1C CRYGN COL23A1 IL2RB SBNO2 CCDC85A AGPAT4 H2BC17 VSTM1 PODNL1 RUFY1 RPP38 CDH6 EPHB2 RYR3 IL32 PALLD FNDC1 NARS2 ADCY9 VSTM2B GAPDH GPRIN2 TEX11 GNAO1 FOXC2 RCAN1 PDXK NOS3 ZNF783 MYOM1 APC2 DPF3 EGFL7 NALF2 RIN3 POU2F1 TMEM132C SLN TPPP INSR CORO2A EZR PARVB PGS1 C10orf71 RBPMS2 STMP1 CACNG2 FRAS1 MPPED1 RIMBP2 TACC2 CYP26B1 CDCA4 AJAP1 UTS2B ZNF746 PANX2 CHCT1 HOOK2 MKNK1 HS3ST1 SRPX ZSCAN10 TRERF1 YTHDF2 GBP5 RHPN1 ANAPC2 ARHGEF7 ZC3H12D CLEC4M ATP2B2 RNF212 CEP120 PALD1 ARHGEF10 TP63 AAMDC UAP1L1 PLP2 PIGK LSM10 LOC728392 OLFM1 MTA2 DEF8 ZFPM1 FXYD2 PIM3 EFNB1 TRAPPC9 EPS8L1 SEC14L1 RYR2 WDR1 ABCA3 ADAMTS15 CCND1 FZD9 NTM SMYD4 HOXA3 ARHGEF18 ZNF775 ARHGEF16 TOX3 CHD7 FBXL18 GRB7 MLC1 HNRNPUL1 LRRC8B PAX5 PTPRS GPC3 CORO2B FRMPD1 ETFDH YBEY IFNGR2 CLEC2L MGAT5B ALOX12 DLGAP4 AFAP1 ZBTB17 WDR18 IAH1 UTS2R VPS28 TUBB4B SLAMF8 SLITRK2 SHANK2 PORCN DIP2C COL6A1 PLEK SEPTIN9 SLC30A2 DLK1 MTMR7 ATF7 GDAP2 ABLIM2 ZNF70 CST9L BABAM2 RHBG C20orf202 BEST2 RASL11B PLLP YDJC MTG2 GATA6 IL1RAP EGLN1 TEKT5 ZNF556 MAP3K20 STAB2 NHS LRRC8A EGFR ATG16L2 TLCD4 EMSY DOCK1 RNF126 CACNA1E ADAP1 ANKRD33B NOTCH1 MMP17 CYTH4 CDC42 GSN PPP1R13L S100A16 ARAF SGSH RAP1GAP2 FSIP1 PTPRF ALG1 OSBPL5 KCNE1 CEACAM21 SMOC2 CEP104 HIPK2 CENPO BANK1 MCF2L2 MAN1C1 KCNMB2 KDM4B ITPK1 NRIP2 TAB1 SPATA13 ESYT3 CEP55 PRMT1 RGS7BP KIRREL3 GLDN MAP7D2 OTUD7A SKAP2 MTCL2 KCNK15 DPEP2 RABAC1 MSH3 ESYT2 DKC1 BRI3 TTC9B SUN1 NEK6 CDX4 IFNL2 CYP4X1 PER3 PRKG1 KDM2B MICAL3 CFAP45 FABP6 NPRL3 SLC43A1 CD44 GNE TAS2R60 HSBP1L1 ANKRD11 LDLRAD3 SULT1B1 SV2C CPNE5 CXCR5 SH3BP5 ACY3 APMAP FOSL1 LHPP KIF26A PLXNA4 CLIC6 KPNB1 SVEP1 IL22RA1 USP43 LHX3 SAMD11 LTBP2 SIGLEC15 RHOD NME1-NME2 VAMP2 SRC NPAS3 HLCS MED9 GALNT15 MEX3A WNT3 SH3PXD2B SERPINA10 MAPKAPK2 ZFHX3 IFITM3 MYO18B AMOT CLCN5 APBA1 ZDHHC14 ACSS1 ERICH1 ZNF292 CRIPTO CARD10 RTL9 BMP7 ZBTB16 CCNY SH2D4B PPP6R1 HTR2A EXOG BMP8B CELSR1 GRIN3B SLC17A7 MUC4 CHSY1 CEP41 TRAPPC10 LAMA5 ZNF181 EPHX1 CACNA1G PLXNB3 ADAMTS3 DAGLA MAMLD1 EXOC2 AKT3 DUSP22 PHETA1 CNST OBSCN HECW1 ENTHD1 CYCS THAP4 RBM19 ST8SIA5 SYT1 COL22A1 MICAL2 FNDC3B TNNI2 TRAF4 HID1 BCR HROB CACNA1D AMPH TMEM132A CUEDC1 ANXA11 GALNT2 ABCG4 CLEC4C ARHGAP6 SNX9 ALDH1L1 PLCG2 IGFBP2 CIMAP3 PNOC ARK2C GATA5 PCSK6 CHST1 WDR27 MYO7B DOCK10 RAB40C WDR86 SYNE2 EMD GRAMD4 OR8U8 RNF6 GPC1 CACNB2 ABCC3 LMTK1 ASXL2 FADS3 EPHA1 ENOX2 ADD1 ANKMY1 NBPF3 AGAP1 TNS2 SIPA1 APC SMIM21 ATP1B4 OR2L13 TUBGCP2 CETP TRPM1 METRNL BFSP1 EGR3 ARHGAP45 PLXNA1 GOLGA3 RLIM TMEM255B COL24A1 KRTAP10-4 TLDC2 MAPK4 LENG9 SCML1 NDRG1 TMEM131L NLRP3 MEGF11 PKP3 BICRA NFATC2 ANKRD44 OSBPL6 RFX1 FBXL4 EEIG2 IRAG1 TMEM229B CYP8B1 CHRM1 FTSJ1 WRAP73 TRIB2 FCGBP FAM228B WWC1 KCNK16 F8 TANC1 COXFA4L2 ATP6V0E2 FBXW11 PQBP1 KCNN3 REXO4 TUBB6 VSTM2L SAPCD2 TMEM184B MEGF8 EBF4 MEIS1 BRF1 OXNAD1 PRRX1 ABCA7 ZSWIM4 MOB2 MYO5B PKNOX2 FLNC KASH5 GNG7 DCAF12L2 CAPN9 ATP2C2 GDA ASB11 DLGAP2 SGCE SCN3B CPA6 TTYH1 MAST4 PGK1 VENTX KIAA0319 CARS2 FAM107B PITPNC1 SLC38A10 PLPP2 MAP3K5 MID1IP1 SALL3 PNLIPRP2 GPC6 FGF12 SPTBN1 TBC1D16 CROCC FOXD2 FKBP6 IFT54 UBE2J2 PDZD2 JAKMIP3 MBP CEP112 MTCL1 LDLRAD4 TPRN CNR2 ACBD7 PAH NADK PMEPA1 TSPAN5 JCAD ATP11A LDB2 PALM2AKAP2 CFTR PALM RIBC2 RAET1G ABLIM3 HIVEP3 TRMT1L SMAD6 HES5 BOD1L1 HDHD5 GAB2 ADAMTSL1 DLC1 OPRL1 EPPK1 ARHGEF4 SCRIB MBNL3 IFT88 CACNA1F APOL4 COX10 LRRC24 MBD3 LHFPL6 CYP7B1 RSPO3 MYL12A DEAF1 REPS2 CCDC59 UBE2O HMGCL MAOA FAM90A1 TRABD2B EIF3G ARSG GRID1 L3MBTL3 SEMA5B ESRRA USP13 LMO2 DKK3 PTPRM FCMR PTPRO DES PTPRT GPR78 AP2A2 GAL3ST1 GSDMD MYOM2 SLC43A2 KLF9 KCNMA1 NRG1 OPLAH RNF222 KCNAB2 CSRNP1 NTPCR TXLNB ZDHHC9 SLC34A3 KIF17 GAS7 HIP1 PDHA1 TLE3 DNAH17 XXYLT1 ABCD3 KCTD5 NINJ2 TENT4A SPATA33 PAX7 PTGIR CRIP2 SLC6A3 FOXA1 CREB5 NYAP2 NAALAD2 NCOA2 PLCL2 SLC25A37 ZBTB46 VIPR2 PTTG1IP CDH23 USP51 ADCK2 COL13A1 TBX21 SIRAL2 PPP2R2B IRF6 COA7 TCP11L1 PLEKHA6 RHBDL3 KIF19 NUMB TCERG1L MAP3K9 PRKG2 SLC5A11 UNC5D CDH12 PLPPR5 GPRASP1 PHYHD1 RAPGEF4 TCEAL4 CBLC TMEM242 RCAN2 ZNF254 ZNF573 MYL10 HES1 GJB2 SND1 SLC9A3 RIPK4 BAIAP2 PPP3CB HCFC1 KCNH2 ABCC1 RCCD1 GABRQ CFAP206 APP NR4A1 MIDN CD9 NLRP5 TOLLIP PLXNA2 FAR2 GABRD TMEM184A SUSD6 METTL24 TESC ADGRA1 TRAF3 GRB10 CD164 CARS1 RAP2C HHIPL1 DLEU7 TRIM65 TP53I13 DLX6 STK11 PSTPIP1 PCGF3 HSD17B14 TTLL11 TP73 PANK4 CCR5 SETD5 MOBP RASSF4 AIRIM CAMK1D SLC45A4 SGPL1 PARK7 GPSM1 TPX2 PODN GMDS COL5A1 SLC6A7 KCNQ2 CCDC9B MRGPRG TENM2 KL GPCPD1 PIP5K1B CFAP46 EXD1 FAM178B CADM2 HERC2 HMGB3 TBC1D8 SP110 KIF16B TG EEF1A2 PCSK1N PKLR MISP RUNX1 GREB1L ENTREP2 SKI ORAI1 JADE3 PROSER3 CRTC1 RCN1 ZBTB11 VEPH1 CP RAI1 PRUNE2 COL27A1 PARD6G RXFP2 STEEP1 PTPN14 COMTD1 FAM184A FA2H ACOT9 PHF8 MNX1 ADARB2 WNK2 GTF3C5 B4GALT1 RASA3 ATF2 TFE3 KIAA1549 MED12 ADIPOR2 GSPT1 MYO7A PPP2R2A MLLT10 RMC1 ARHGAP21 GLYCTK ZNF282 MTHFD1L UBAP1 SLC39A13 FAM131A PHF6 DMTN ARRB2 FBXO11 TMEM154 GABRB3 TPST2 NET1 CCDC8 DUSP4 PLCB3 ERC2 RPS6KA2 UCK2 MXRA8 UBE2I ALS2CL CLEC12B PCDHA13 VAV2 SGCZ NXN DNAH9 UBTD2 PTPRN2 HS3ST3A1 TNFAIP8 GSG1L FMNL2 UVSSA DRD4 ZFR2 WDR45B PCDH19 BRD3 NR1H2 NFATC1 RAB3IL1 VGLL4 LIMS1 TMPRSS7 CIZ1 PON1 HDAC4 IFT56 CDH4 ALK IFFO2 CACNA1C WDFY1 CCND3 PKD1L1 INTS6L DLG2 CDH1 SH3TC2 BCOR CCDC6 SERINC5 FAM180B ASAP2 GRM1 PGAM1 FER1L6 RAB33A DDA1 MEX3B MACF1 RMI2 CFAP100 PCDHA12 IQANK1 DPP6 PARP14 MAD1L1 ADGRB3 LPP SARDH EXOC3L4 FBRSL1 FBP2 TMEM51 PIM2 SNED1 DCBLD1 TRPV2 PHKA2 TFAP2A NADSYN1 GALNT1 SLC14A2 MYBPC2 FDFT1 STK26 LDHC FLYWCH1 GLT1D1 CLDN4 PRR23B INPP5A SOX5 SPATS2L ZNF683 RUNX3 PCDHGA10 GPR34 KCNQ3 PTGR3 SACK1A ATOH8 SLC5A3 PDGFRA INPP5J MCF2L NPHP4 SLC2A1 C1QTNF8 RUVBL1 RBBP6 BICC1 STK33 NNAT FAM110A VPREB1 AGO4 TCOF1 SLA TRIM14 KCNN2 CCR6 NKD2 ANKRD30BL KSR2 CLDN3 UBL4A SOX8 ZMIZ1 RB1 FERMT3 TDRD10 TSHZ1 ZNF468 ELANE CSMD1 PDE4C CPA5 PIEZO1 MEIOB RIPPLY3 CELF2 RAI2 GZMM ARID5B DISP3 TMEM41A SEC14L4 NEBL SIGIRR ASIC2 MTUS1 CHFR NTN1 PRKCZ TMC4 CCDC166 CELSR3 EPHB1 LRRC27 NKX6-3 LRMDA ZNF765 TNFRSF9 GALNT9 MAP2K3 ITIH1 CFAP251 CAMTA1 RBKS MZB1 KLHL3 TMEM121 PDK3 P3H2 BOD1 FRY ENSA GRIPAP1 CTBP2 SEMA6C ATAD3B MRGPRX3 DACH1 TPRG1 SLC12A8 STK40 RADIL CARD14 ADGRB1 PCDHGC3 SLC12A5 IGSF9B GET4 ETNPPL WT1 KLHL17 REEP1 SYN1 MBTPS1 BBX UQCC4 ARX PPARG EFHC2 SLC6A18 SCGB1A1 AXIN1 CCDC87 TNRC6A DSE RBFA SNX29 TMEM126A KLHL35 GRIN2A CLNK SDF4 GPR85 CUX1 HTRA3 RNF168 RNF213 CACNA1A SKIDA1 REXO1 DSCAML1 ABR IGSF21 ADGRG5 CD82 SEC14L2 SPIRE1 TMTC1 KIF26B HNF1A DHCR7 TCF3 FAABTP NKAP FZD1 DAPK1 L3MBTL1 BMAL1 DCLRE1C MAEA SORCS2 ATXN7L3 CALR3 RBBP5 GFPT2 DAGLB CDCP1 SPOCD1 CACNA2D4 AKR1C3 TRAK1 ZNF454 RS1 KNTC1 SFXN5 MAP3K6 L3MBTL2 STX8 FAIM2 DAB1 CCDC57 ADGRF5 EIF4E2 POLE LRRC34 IGF1R UNC93B1 PREX1 ST3GAL4 EBP TAL1 EBF3 TPO NUDT13 GREM2 TRPM2 ERICH3 TAGLN2 INPP5D TSPAN9 CRACD ADGB RANBP3 SH2B2 UNC93A CATSPER1 SPATC1L SLC8A3 FAN1 SGMS2 TMEM47 ITIH5 GNAS STAP2 C2CD2 MYOF AP1M1 PTGS1 FOXP1 PDE4D SOHLH1 SPATA3 QTGAL NACAD ISLR2 SOX9 MACROD2 KIF5C ATP5MC2 MMP15 NCK2 APBA2 MFAP4 RABGAP1L SLC12A7 CEACAM3 SYS1 BCAR3 ZFYVE28 PCP4L1 ADAMTS2 IL10RA CSTB KLHDC4 NELL1 FCSK KIF1A ADGRD1 CYP4V2 SYN3 FOXK1 GARRE1 PIGN TTC39B RBL1 IGDCC3 PDCD6IP CCDC9 CADM4 SLC16A11 DNAH10 NEIL2 LMF1 PRICKLE3 ZSCAN1 LRRFIP1 LDHAL6A TBC1D25 LTBR FBLN1 DNPEP CCDC154 RPTOR SATB1 BANP GAK RNF19B OVOL1 DPEP1 KIF1B WNT9A LSP1 HUNK RTP2 DAW1 SERPINF1 DAP CETN1 HPX EFR3A PRKCH TMPRSS3 MARCHF1 PIGZ MYO10 KCNQ1 TBXAS1 EHD1 OTUD5 BCAR1 PMPCA PBXIP1 GSAP CFAP99 LZTR1 CLSTN2 PLEC PUM2 PROK1 CD81 LHX8 CCSER1 TMX3 D2HGDH GCSAML CCDC66 SPOCK1 MRPL28 CHL1 SPNS2 SMYD3 HSPG2 XAB2 GRTP1 KCTD15 ZNF665 MED16 TTBK1 ALS2 RORA PACRG ST8SIA4 FLNA FAM151B NUGGC TAFA5 SRRM2 ENAH TAB3 MLH3 TCEAL6

Column: 12920_2019_602_MOESM8_ESM.xls-Sheet0-Gene_Symbol_-_human_HUGO_HGNC_Entrez_Gene
Caption: SSc cases vs. limited SSc cases (Additional file 7: Tables Tables S7, Additional file **8**)  Additional file 8: Table S8. Summary of CpG-based DMGs between limited SSc and controls
Genes (1523): CROCC CHIC2 CETN1 LZTR1 ESRRA RASSF4 JAKMIP3 TPO ABLIM2 HTRA3 RAI14 TAB1 SLC5A3 TBC1D8 PHETA1 GRIPAP1 STX8 UTS2R PACRG IQSEC3 SLC45A4 ZBTB17 RAI2 DHCR7 APBA1 TSHZ1 NKX6-3 MACROD2 APOL4 SCNN1D CETP UBAP1 CADM4 BAIAP2 SPTBN1 NADK SGCZ ALOX12 JAK1 ALG13 SUN1 MSI2 STEEP1 CST1 PTTG1IP C2CD4C MRPL28 ZBTB46 TTYH1 CPED1 CCNY MIB1 PAQR4 PTGIR COX10 CXCL12 CEP104 CYTH4 DAP FLNC GRM6 TMC4 CACNA1G CACNA1H EXOC3L4 TG ANKRD33B LASP1NB ARID5B PDCD6IP MBD3 EEIG2 CAMTA1 NEIL2 UTS2B GDAP2 TRERF1 ALG1 FOXC2 INPP5B FAIM2 ZBTB16 IGFBP2 MLH3 IQANK1 NCK2 VGLL4 KSR2 CYP4V2 SIRAL2 EXOC2 CHST11 SDK2 FADS3 GSPT1 MAP3K9 PHACTR3 ZNF573 RPTOR STAP2 DSCAML1 ZNF181 SPATA33 GRID1 AKR1C3 CD81 CSNK1A1 AGAP1 CD1E WDR27 L3MBTL1 ZFHX3 SPATC1L LPIN2 BRD3 RS1 NKD2 CCDC8 CSMD1 ARAF NTSR1 STK32C SDK1 FLNA CHFR BFSP1 PPP3CB PARP14 FER1L6 ELMO1 FCSK PRMT1 PDHA1 KIF1B SCRIB IZUMO2 MYOM1 LDLRAD2 TPCN2 ZNF746 SCML1 COMTD1 SOHLH1 C17orf107 CP ST8SIA4 DLC1 MCF2L2 AIRIM MMP17 FOSL1 TNFRSF9 BICD1 RNF222 ATP5MC2 FABP6 ERC2 DOCK1 CAPN11 ZMIZ1 SLC30A2 NDUFA13 KL C2CD2 FRMD4B GNE ATP2B2 ADAMTS3 CEP120 CDH12 CD164 GAB2 ST3GAL4 MTHFD1L SLC9A7 SETD5 RHPN1 CSH2 REXO4 PHF6 LRRFIP1 CDCA4 SPATS2L GBP5 AGO2 MYL10 FRAS1 CLDN4 SARDH XAB2 MAEL TRABD2B ENSA NPRL3 KIF19 BCAS3 SLC12A5 GREM2 LSP1 CUX1 GFRA1 GAL3ST1 CDH1 ADCY7 TRIM65 BCAR1 HSBP1L1 CUL2 OR2L13 TPRN MRPL57 SLC6A18 SLC17A7 NAPSA ST6GAL2 TNFAIP8 NHSL1 FRY NBPF8 ISLR2 IL32 BMAL1 WDR36 MYOF SDF4 UVSSA CENPP HS6ST2 TP73 ZMAT1 SRRM2 KIF26A PLP2 CUEDC1 SACK1A LMTK2 ROPN1B RIBC2 NEK6 GATA5 PIM2 DEAF1 SALL3 CFTR PBX3 TUBGCP2 NPHP4 AFF2 ZSCAN1 ETV7 ANKRD11 NLRP3 PTGR3 SLC39A13 P3H2 TCP11L1 MAMLD1 FZD9 SLC43A2 MTUS1 CHLSN ACY3 ZSCAN10 PELI2 MAPKAPK2 LDB2 ARRB2 BANP ANKRD33 RYR3 ZNF665 EFNB1 GPR55 HSD17B14 ITGB4 SLC38A10 COL6A1 EPS8L1 RADIL MAP2K3 ZBTB11 CHD7 QTGAL GABRB2 KCNH2 UBE2O TCEAL6 ZNF292 SH3BP4 LINGO3 CHSY1 ZNF683 PLCB3 ABCC3 LHPP BDNF TSPAN4 CACNA2D4 DPP6 MED12 CARS2 GABRB3 HES1 RUNX1 ORAI1 PDE4D MYO18B CPNE5 RNF212 IGDCC3 BEST2 ZNF765 PPP1R13L RASGRF2 SLC12A8 GALNS SFMBT2 SMIM21 PLEC CSTB JADE3 ZNF254 TPRG1 RHOD MEX3B NARS2 GALNT1 FBN3 TOLLIP PHYHD1 TAFA5 CTIF MYO10 APC WNT9A LSM6 TMEM131L PALM2AKAP2 ARSG DYSF CCSER1 FBP2 GLYCTK HHIPL1 ARHGAP22 NR1H2 SMAD6 TMEM47 TCEAL4 TCERG1L MYO7B GRB7 VENTX ADGB NKAP ARK2C ALS2CL PRUNE2 OPRL1 ST8SIA5 GPC6 FTSJ1 MAD1L1 ABCD3 NOD1 ERICH3 TP63 FAABTP PLEKHG4B SPATA13 COL4A1 FAM163A MTA2 EBF3 RTL9 CACNA1D SLC38A1 PLCG2 TSPAN5 PER3 TNNT1 GMDS STT3A UAP1L1 ARHGEF10 JPH3 UNC93A FBLN1 KCNQ2 TBC1D14 HES2 CACTIN INPP5A ABCA3 SBNO2 MYOM2 RBL1 FAM90A1 CUBN CLDN3 RAD52 CAMK1D NOS3 DNAH9 COXFA4L2 TMX3 KIF17 MAST4 PRKG1 FAM178B MAP3K5 CNR2 GABRD NLRP5 HOXB3 WFDC1 BMP8B EFR3A REPS2 SHANK2 FAM228B HDAC9 MSX1 CCDC9B ZDHHC14 CEACAM3 PHF8 LPP IFNL2 EPHA1 SLC2A1 ESM1 PCDHA12 TMEM154 RPH3AL HOXA3 ZFPM1 UBE2F HSD17B3 ETFDH CFAP46 MMP25 PPARG PTH1R NCOA2 ITIH5 GRTP1 SLC25A26 STAC2 ATXN7L3 RBBP6 CD96 STK26 TCFL5 RIPPLY3 EEF2K ACBD7 LTBP3 FAR2 DAPK1 TMEM163 KIT ZNF454 NSD1 GNG7 ARHGAP6 NBPF3 BLVRA SIGLEC15 HECW1 PGAM1 CNST SYN1 PM20D1 INPP5D LRRC71 GET1 ZC4H2 LRRC8A PPARGC1A RCAN1 TRAPPC12 CCDC87 RTP2 COL24A1 RABGAP1L EBF4 EPPK1 C20orf202 TMPRSS3 PHKA2 CLNK MYBPC2 DLGAP2 PIM3 NR4A1 SPATA3 SLC25A37 RLIM FZD1 CCDC59 SH2B2 SYT1 TANC1 PLXND1 AJM1 SVEP1 FAM174B CCR6 SORBS2 HOOK2 TBXAS1 CARS1 HBA2 SCN3B DAB1 DCLRE1C PGK1 TMEM184A PSTPIP1 DKC1 SKAP2 ARHGAP21 TSPAN8 SND1 RMI2 MIDN GTF3C5 VPS28 RBFA MPPED1 EOMES BANK1 PDE4C RCAN2 CYP7B1 TLR1 SLC43A1 WDR1 GRB10 RAC3 ANKFN1 STK11 SGPL1 SEMA5B WDR86 NTPCR KIF1A CDYL ATOH8 SPOCD1 STMP1 HDC LMF1 ERGIC1 TMEM132A LIMS1 IL2RB CCDC181 SIGIRR TSPAN9 PDZD2 DAPK3 ADGRL2 EIF3G MMP15 NRIP2 PALD1 ADARB2 NUGGC USP13 PUM2 RCN1 MEGF8 MGAT5B GPC3 EPHB1 LHX3 USF3 AP2A2 PLXNB3 GTF2I DRD4 CRACD GNAO1 IFNGR2 NOTCH1 IFITM3 CCDC6 SLC22A23 SRC FOXK1 ESYT3 HPX ARL16 DACH1 AP1M1 HACL2 RUNX3 MLC1 FOXK2 PKNOX2 CORO2B DPEP2 KLHDC4 TOX3 STK40 RASL11B IFFO2 SPACA1 LHFPL6 MICAL3 VSTM1 PCGF3 RIPK4 WNT10A TTC9B SSUH2 MBTPS1 LMTK1 ACSF3 CEACAM21 CACNA1A ADGRB3 DES SKI CACNA1F USP43 RPS6KA2 RIN3 OTUD7A INPP5J PQBP1 TENT4A RASGEF1C KLHL38 ZC3H12D GFPT2 PROKR2 DOCK10 PLB1 WWOX COL13A1 NALF2 CRTAC1 EGR3 RBBP5 PODN KIAA1549 KCNMB2 ENTHD1 IRAG1 PXDN SEMA6C SNAI3 RMC1 WFS1 ATF2 GPCPD1 ACSS1 PRDM16 CHL1 CEP112 SATB1 CENPO RAB33A WNT3 PBXIP1 OTUD5 PLPPR5 FAM180B SMAD3 NOS2 SF3B1 RB1 LHFPL2 DNAH17 NPTX2 GOLGA3 PKP3 OPLAH CD82 PLXNA1 CELF2 ENAH SPIRE1 FKBP6 TTBK1 PALLD ARHGEF2 PRICKLE3 B4GALT1 DNAH6 GNA12 CFAP99 HES5 LRRC34 XXYLT1 TOGARAM2 COL23A1 KIF26B PRRX1 ATP1B4 GSG1L ASIC2 TUBB4B PLEKHA6 PCDHA13 CPPED1 LMO2 TUBB6 DAW1 PLLP USP40 DDX49 ETV6 ATP6V0E2 OTOR SYNE2 ZNF660 TESC TRAF4 KASH5 KCNE1 IFT56 PCP4L1 WT1 KCTD15 WDR45 EBP PRKG2 SULT1B1 SLC14A2 TMEM184B NACAD OSBPL6 PANK4 TMEM126A CSRNP1 GREB1L LRRC14 SAPCD2 UNC93B1 HERPUD2 OR8U8 CLEC12B NPAS3 MISP PIGZ ZNF282 SEPTIN9 MARCHF1 CLCN5 PANX2 DUSP4 MOB2 EFHC2 CCIN KLF13 RABAC1 FSIP1 UXS1 TRPV2 MICAL2 SLAMF8 TBCD KNTC1 TOM1 SS18L2 CHST1 RGS14 EXD1 ATG16L2 SGMS2 CCDC66 ELK3 AHCTF1 ABR CST9L SELENOH SLC4A4 BRSK2 PARVB ZNF70 CD44 GAPDH PCSK1N ASB11 RIMBP2 UCK2 TLCD4 RAB3IL1 PGGHG REXO1 FBRSL1 KPNB1 SLC6A3 FAM107B LRRC43 ZSWIM4 GPR34 DMTN ASAP2 FBXL18 UBE2I MOV10L1 NYAP2 ALK HNRNPUL1 KCNQ1 NADSYN1 EMSY YTHDF2 PTPRS NXN EMD RBFOX3 COL22A1 GOLM1 ADAP1 NET1 FA2H ADGRB1 PCDHGC3 PNLIPRP2 IGF1R THEM4 SORCS2 FMNL2 CCDC166 VAV2 KCNN3 ZNF775 ADGRD1 RHCG PAX7 PDXK NTM TTC7B MATN4 PAH ARHGEF18 NRTN NHEJ1 TOX2 BOD1 GAS7 SLC6A7 ZNF468 DLEU7 TENM2 RALGDS ANKRD44 PKLR VAMP2 MBOAT1 LDHC SLC9A3 RBKS NRG1 TMPRSS7 PTCHD1 BCAR3 RUVBL1 KLF9 DIP2C USP6 EGFL7 GSAP ANTXR2 SFXN1 SLC12A7 KIAA2012 RNF6 TAGLN2 SH2D1A SERINC5 FAM110A PARD6G EEF1A2 HERC2 AAMDC CDC25B SKIDA1 ADGRF5 SH3BP5 KCNK3 CASP12 CRIPTO PON1 TTLL11 FOXA1 ZNF556 CBFA2T3 DKK3 NINJ2 KCNN2 FERMT3 ADAMTS2 ADAMTSL1 URAD MAN1C1 SIPA1 GALNT15 HCFC1 GRIN2A GPRIN2 GRM1 PTPRT ADGRA1 NNAT KIR2DS4 FLYWCH1 EML1 SEC14L2 AGO4 SMYD4 CBLC CELSR3 CRTC1 CRYGN ADCK2 RGS10 WRAP73 GCSAML JCAD KCNK16 TRAF3 ZFYVE28 APBB2 KCNK15 TAS2R60 SVOPL KIF5C MUC5B REEP1 RUFY1 KRTAP10-4 MEIOB GPSM1 RAI1 MXRA8 EPS15L1 OXNAD1 LRCOL1 NUMB KLHL17 AJAP1 LAMA5 MYO1F IL10RA PRKAG3 IFT54 THAP4 PPFIBP1 CATSPER1 RAB5B CCND1 PPP2R2A KIAA0319 MEIS1 APMAP VPREB1 RCCD1 FCMR ANKMY1 CFAP251 CD9 NEK10 CDH4 STK24 TPX2 CFAP100 SLC35F3 SH3TC2 KCNJ9 STK33 LOC728392 FARS2 ARHGEF7 RNF168 ATF7 TRAPPC9 HS3ST1 TBC1D22A CATSPER4 FOXP1 PPP1R16B FNDC1 BIVM-ERCC5 TDRD10 PLPP2 SH2D4B OVOL1 SLA GPR85 SLC16A11 NELL1 EIF3F MYO7A DLG2 CCDC9 GNAS TMEM242 WDFY1 TPPP RAET1G KLHL8 CPVL TEX11 CALR3 CYCS TLDC2 SEL1L3 CACNG2 PARP11 HIPK2 GALNT8 SOX5 DCBLD1 KCNQ3 BRF1 CADM2 SPOCK1 ENOX2 TEKT5 GMEB2 LRRC20 DPF3 AFAP1 APBA2 KLHL35 CD101 TMEM121 GATA6 SEMA5A CCDC154 CCL20 ZEB2 BBX PLEK ATP11A TRIM14 THBS2 NTN1 OCA2 EZR ANKRD30BL ZCCHC8 D2HGDH MUC4 DLGAP4 PCBP3 PCDH19 ADIPOR2 PAX5 RPP38 CREB5 MBNL3 GAK TXLNB C10orf71 EGLN1 IL22RA1 TMEM255B OLFM1 ALDH1L1 TRIB2 RSPO3 CYP26B1 HIP1 NAV1 MEDAG ETNPPL ASXL2 PTPRO STAB2 VSTM2B MAP7D2 MLLT10 MYO5B FOXD2 LENG9 IGSF21 PITPNC1 PLXNA4 WDR18 DLK1 ADCY9 SLITRK2 MTCL1 MAP3K20 NME1-NME2 THEMIS EXOG MGST2 CPA5 SMOC2 RGS22 RNF126 UQCC4 PMEPA1 PDK3 GPC1 ZFR2 PSMD5 OSBPL5 ESR1 ASS1 PRKCZ LRRC24 CPA6 TRPM2 TMEM51 PREX1 MTCL2 DROSHA DAGLA MAPK4 GPR78 SPNS2 MYO9B PORCN YBEY MSH3 RXFP2 ACOT9 GDA TAB3 ADAMTS15 GLG1 PLCL2 ZNF577 GRIN3B CHRM1 PTPRF APOO PIP5K1C RFX1 IBA57 MAGI1 GZMM TTC39B GSDMD SLC34A3 ELANE POLE NFATC1 FGF12 CABLES2 NKAIN1 MYOM3 MYCBPAP GLDN HDHD5 EHD1 SFXN5 GJB2 ERICH1 PRDM8 ARID1B FAN1 HROB VEPH1 MEX3A CDC42 ABCC1 ATP2C2 GRIP1 HMGCL PTGS1 GPRASP1 MED9 IL1R1 CACNB2 BPIFA3 RGS7BP TMEM41A PTPRJ COLEC11 TNRC6A MBP EGFR SNX9 CORO2A BICRA PLXNA2 CLIC6 PIGK TBX21 PGS1 RAPGEF4 WNK2 INSR ADGRG5 SLN RANBP3 PROSER3 HS3ST3A1 LRRC27 GNAI1 CENPS L3MBTL3 PODNL1 PTPN14 APC2 RAB40C UMODL1 S100A16 TMEM229B GARRE1 MAP3K6 SOX8 KIF16B CYP4X1 CEP55 SERPINF1 MZB1 HDAC4 CTSB CDX4 ALS2 VIPR2 CCDC57 ZNF236 GABRQ SYN3 AGPAT4 CCND3 ARHGEF4 FAM184A CRISPLD2 SLC12A3 PALM SYS1 NDRG1 TBC1D16 FNDC3B BATF SNTG2 ZBED2 HMGB3 GET4 SP110 HID1 NOL4L DCTD IRF6 ZDHHC9 SERPINA10 TAL1 TFE3 TACC2 EIF4E2 GNG8 SMYD3 ARX BABAM2 MKNK1 SLC5A11 TMEM132C TPST2 UBE2J2 TCF3 SCGB1A1 TRPM1 ARHGEF16 KCNA6 MDFI RBM19 ZNF783 BOK ADD1 NCOR2 RYR2 ITIH1 LSM10 TMTC1 POU2F1 NHS HECA HTR2A CIZ1 BOD1L1 SSTR4 TAMALIN PTPRN2 WDR45B MRGPRX3 SH3RF3 YDJC LDLRAD3 CDH6 DISP3 SRPX AKT3 PMPCA AMOT ANXA11 LTBP2 MAP3K21 RPS6KL1 CHCT1 CLEC4M PARK7 STAG2 DLX6 MID1IP1 GALNT2 RAP2C IL1RAP UNC5D PACSIN1 METRNL LDHAL6A PPP2R2B EPHX1 MRGPRG KCTD5 IAH1 MAST1 SPANXN1 CRIP2 WNK3 WWC1 TMEM204 CLEC4C MACF1 JRK PDE9A TFAP2A IRF2 MTMR7 HUNK MAEA SUSD6 CELSR1 NEBL DENND3 SNX29 FBXO11 PCDHGA10 DPEP1 LRMDA DUSP22 LTBR BMP7 MEGF11 ABLIM3 HSPG2 TRAK1 CCR5 RNF213 GAB3 SV2C CLEC2L GLT1D1 GPRASP2 KCNG2 WDR7 CDCP1 UNC5C BRI3 COL27A1 APP RHBG GSN AMPH PFKP TP53I13 TBC1D25 ROBO2 SLC66A2 HNF1A RBPMS2 ABCA7 TRAPPC10 RORA ESYT2 GALNT9 ITPK1 DEF8 CCDC85A BICC1 RNASE3 DDA1 HLCS KLHL3 SLC8A3 FAM131A SGSH RHBDL3 PCSK6 COLEC12 FDFT1 PIP5K1B ARHGAP45 LHX8 TCOF1 CACNA1E PRR23B PDGFRA INTS6L F8 FAM151B MLPH ANAPC2 TIMM8A FSD2 PROK1 H2BC17 KDM2B USP51 PNOC LDLRAD4 MAOA MLLT1 UBALD2 MRI1 AXIN1 UBL4A NAALAD2 COL5A1 ATP8A2 PKD1L1 TNNI2 PIEZO1 METTL24 CYP8B1 CIMAP3 KIRREL3 FBXW11 ATAD3B SAMD11 KDM4B CTBP2 FRMPD1 REG4 SEC14L4 PIGN FASTK ENTREP2 L3MBTL2 MYL12A MED16 DNPEP COA7 OBSCN TRMT1L CXCR5 CARD10 SNED1 VPS53 XKR4 CAPN9 CLSTN2 COLQ FCGBP HIVEP3 LRP5 DNAH10 UBTD2 C1QTNF8 SGCE FXYD2 SOX9 BCR BCOR DCAF12L2 KANK3 IGSF9B MTG2 CSNK1G2 RNF19B RASA3 FBXL4 ZIC3 CARD14 PPP6R1 MOBP ICAM2 TNS2 EPHB2 SEC14L1 KCNAB2 CDH23 LRRC8B IFT88 VSTM2L NFATC2 LCT ETS2 KCNMA1 IQSEC1 TLE3 MAML3 NUDT13 UNC5B MCF2L GRAMD4 CEP41 RCVRN ABCG4 SH3PXD2B PRKCH PRKAG2 RUFY4 DAGLB LPCAT2 PRDM15 MFAP4 SGK1 ZFP37 CACNA1C RAP1GAP2 CFAP206 PTPN21 DSE MNX1 S100A5 SNTG1 PTPRM CFAP45
